Source: Rummagene, which extracts columns of genes from supplementary tables. Genes are given as human symbols even where the study used another organism, and not in the table's order.

Genes (14): SHMT2 CTU2 PIEZO1 TRAPPC2L ACSF3 LRP1 COXFA4L2 BEGAIN GALNS CDT1 NXPH4 APRT CBFA2T3 PABPN1L
Column: cells-09-01496.nxml--Gene_Symbol
Caption: however, 16 recurrent gains were shared by at least three of the eight tumors (**Table 1**)  Recurrent Gains Shared by at Least three of eight Tumors. Aberrant SCNAs Were Defined as log2 (ratio) < −1 or > 1SHMT2NDUFA4L2NXPH4LRP1BEGAINLINC00523CBFA2T3APRTACSF3CTU2GALNSMIR4722PABPN1LCDT1PIEZO1TRAPPC2L

Paper: PMC7349095
